Source: Rummagene, which extracts columns of genes from supplementary tables. Genes are given as human symbols even where the study used another organism, and not in the table's order.

Genes (72): ABHD16B, ACAD8, ARFRP1, AVPI1, BIRC7, CEP131, CHRNA4, COL18A1, COL20A1, COL9A3, DDX11, DIDO1, DNTT, ENTPD1, FRAT2, GANC, HELZ2, ITPKA, KCNQ2, LCMT2, LCOR, LIME1, LMF1, LTK, MAPDA, MGA, MMS19, NCAPD3, NTSR1, OGFR, OPALIN, OPCML, OPRL1, OR3A1, PAK6, PFAS, PI4K2A, PIK3AP1, PLA2G4D, POFUT2, PRDM10, PRPF6, RALBP1, RHOV, RPAP1, RRP12, RTEL1, RTN1, SAMD10, SIX4, SIX6, SLC17A9, SLC19A1, SLC23A2, SLIT1, SMOX, SNX19, SORBS1, SOX18, SRMS, STARD9, SYNE2, TCEA2, TCTN3, TLL2, TPD52L2, TPSAB1, TYRO3, ZBTB46, ZFYVE27, ZGPAT, ZNF106
Column: 40168_2023_1552_MOESM11_ESM.xlsx-Summaries-Symbol
Caption: variants. Several of these genes, including Ralbp1 [63], Pfas [64], Tyro3 [65], Opcml [66, 6**7**]  Additional file 11: Table S7. Important Genes, GWAS associations and pathways

Genes (70): ABHD16B, ACAD8, ARFRP1, AVPI1, BIRC7, CEP131, CHRNA4, COL18A1, COL20A1, COL9A3, DDX11, DIDO1, ENTPD1, FRAT2, GANC, HELZ2, ITPKA, KCNQ2, LCMT2, LCOR, LIME1, LMF1, LTK, MAPDA, MGA, MMS19, NCAPD3, NTSR1, OGFR, OPALIN, OPCML, OPRL1, OR3A2, PAK6, PFAS, PI4K2A, PIK3AP1, PLA2G4D, POFUT2, PRDM10, PRPF6, RALBP1, RHOV, RPAP1, RRP12, RTEL1, RTN1, SAMD10, SIX4, SIX6, SLC17A9, SLC19A1, SLC23A2, SLIT1, SMOX, SNX19, SORBS1, SOX18, STARD9, SYNE2, TCEA2, TCTN3, TLL2, TPD52L2, TPSAB1, TYRO3, ZBTB46, ZFYVE27, ZGPAT, ZNF106
Column: 40168_2023_1552_MOESM11_ESM.xlsx-Human_GWAS-GENE
Caption: variants. Several of these genes, including Ralbp1 [63], Pfas [64], Tyro3 [65], Opcml [66, 6**7**]  Additional file 11: Table S7. Important Genes, GWAS associations and pathways

Genes (53): ACAD8, ARFRP1, BIRC7, CEP131, CHRNA4, COL18A1, COL20A1, COL9A3, DDX11, DIDO1, DNTT, ENTPD1, FRAT2, HELZ2, ITPKA, KCNQ2, LCMT2, LCOR, LMF1, MAPDA, MGA, MMS19, NCAPD3, NTSR1, OGFR, OPCML, OPRL1, OR3A1, PAK6, PFAS, PI4K2A, PIK3AP1, PLA2G4D, POFUT2, PRPF6, RALBP1, RHOV, RTEL1, SIX4, SIX6, SLC19A1, SLC23A2, SLIT1, SMOX, SORBS1, SOX18, SRMS, SYNE2, TCEA2, TCTN3, TLL2, TPSAB1, TYRO3
Column: 40168_2023_1552_MOESM11_ESM.xlsx-Human_Pathways-InputTerm; 40168_2023_1552_MOESM11_ESM.xlsx-Human_Pathways-Symbol
Caption: variants. Several of these genes, including Ralbp1 [63], Pfas [64], Tyro3 [65], Opcml [66, 6**7**]  Additional file 11: Table S7. Important Genes, GWAS associations and pathways

Paper: PMC10329326
